Paper: PMC8546208
Source: Rummagene, which extracts columns of genes from supplementary tables. Genes are given as human symbols even where the study used another organism, and not in the table's order.

Column: Table_6.xlsx-HP-Gene
Caption: of chaperone proteins such as heat shock protein HSP 90-alpha ( Figure 2D and **Supplementary Table S6**)  Summary of the acetylome analysis  Click here for additional data file
Genes (171): HSPA8, CALM1, NEFL, ALDH4A1, NCKIPSD, DNAJA1, AK4, PDHA1, LYSMD1, TGM2, SQSTM1, GOT2, TUBB2A, NUDCD3, H3C1, DLST, PYGL, SRF, UBE2N, SPTBN1, RAC1, TLN2, WDR7, PHB1, BZW2, RPL13A, GNAO1, MOBP, VAPA, HADHA, SLC8A1, SEPTIN3, INPP4A, TCP1, ANP32A, ARPC2, ATP1A1, ARHGDIA, CDC5L, XRCC6, STX1B, TPPP3, DBN1, CACNA2D1, CORO1A, GPI, PLCL1, UBB, SLC30A9, HSPA5, PRKACB, FKBP1B, NDUFS8, LAP3, MTFR1L, FMN2, SNX30, SREBF1, OGDHL, DLAT, SPART, CDC42BPB, ACTN4, MFN2, UPB1, SCN2A, SHC3, HSPA9, RPS6, HDHD3, DYNC1H1, TUBA3C, PPP1CB, RPS9, STXBP1, SH3GL3, IMMT, UCHL1, TUBAL3, H4C1, ATP6V1H, LANCL2, EHD4, CNTNAP1, GAD2, FDPS, PRDX2, C3, AP2A2, IQSEC1, CCT5, GABARAP, ANK2, EIF2S1, NDUFB10, H3-3A, PLEC, MAPT, KRT1, ADD2, DIABLO, GFAP, CAMK1D, SLC25A4, FSCN1, ALDH7A1, PFKP, AP2A1, PFKFB2, SLC25A5, ACO2, CC2D1A, REXO2, LANCL1, INA, ACTB, ATP1B1, GLUD1, MAP2, FYTTD1, HDLBP, PDXP, SPTAN1, ACO1, SNAP91, PNN, LRRC4C, RAB6A, LSS, MICU1, ROCK2, CORO1B, RHOA, TOLLIP, RPL27, AQP4, TPPP, RAE1, CCDC157, CLASP2, SYNJ1, DCTN1, PKM, PTPRN, RHOC, RAB5A, VAMP2, SIPA1L1, C2CD2L, ADD3, CDC37, CADM4, HSP90AA1, RPS19, FAM193A, NUDT17, VPS51, CLDN11, BRINP1, CORO2B, EIF2S2, MACF1, NSF, GLS, DNM1, SLC8A2, POLB, SYDE1, MYOM1, LMNA, STRN

Column: Table_6.xlsx-CA1-Gene
Caption: of chaperone proteins such as heat shock protein HSP 90-alpha ( Figure 2D and **Supplementary Table S6**)  Summary of the acetylome analysis  Click here for additional data file
Genes (200): DPYSL4, PTGES3, SPTB, C1orf198, LRPPRC, AQP4, CCDC127, MBOAT7, MOBP, HPRT1, SPTAN1, SNAP91, CACNA2D1, RPS9, HUWE1, ADPRS, AK4, NONO, GAPDH, DST, GPD2, CC2D1A, ROCK2, RPL7, ACO2, KPNA6, SEC31A, KIF21A, LARP1, RAB5A, SYN1, HDLBP, RPS20, EIF4G1, NFASC, RHOA, PPIA, PFKP, PDHA1, DDB1, CAPZB, NAXD, CDC50A, POLB, MAP1A, H3C1, DBN1, STXBP6, SIRT2, DNM2, PGK1, CPNE6, OTUB1, MTCL3, FSCN1, LANCL2, FAM193A, SLC30A9, PUF60, ARCN1, TKT, BSN, SLC12A5, CKB, CDC37, SYNE1, STXBP5, NACAD, MAP2, SRGAP3, WDR1, PLEC, INA, EPN1, TUBA3C, ALDH4A1, OXCT1, MYOM1, GPI, DPYSL3, DYNC1H1, NDUFB10, CCT2, VPS26B, CLIP2, CFL1, SIRPB1, SEPTIN6, PSMC6, RPS13, TIMM50, EEF1D, NEFL, ATP2B2, NDUFS8, CKMT1A, GRB2, ACACA, PSMD8, PBXIP1, ATP1A1, NEFM, C3, YWHAQ, RPS18, MYO5A, PMP2, MACF1, MTHFD1, MAOA, CTTN, ADD3, GDI1, ITSN1, HSP90AA1, DLG4, PDXP, ALDH1L1, H4C1, SLC25A5, HIP1, PABPC1, H3-3A, SEPTIN8, CEP170, MYO1D, SPTBN1, PSMC2, BRAF, DLAT, NXPH4, DCTN1, HSPA1A, PGAM5, CALM1, GFAP, DNM1, ANK2, HSPA12A, NDUFV3, FYTTD1, GLUD1, DLG1, SMC1A, UCHL1, BLVRA, ATP8A1, PRKACB, CCNYL1, ATP6V0A1, PKM, HSPA9, SLC44A1, ANK3, HNRNPM, TPPP3, CNP, VPS18, ALDH7A1, FARSB, PTPRN, OPA1, RPL4, GCDH, GOT2, CAMK2B, TUBB2A, PTK2B, SLC8A1, MAPK8IP3, ACTB, INPP4A, SRF, DDX1, ALB, C2, PRKD3, RPL36, ATP13A1, STX1B, EIF4B, TUBB4B, FTL, RAC2, TRAP1, CYFIP1, RAN, SYNJ1, C4A, CAMK1D, VIM, SH2B2, TUBAL3, COX6C, SSBP1, ACTR2, LMNA, RPL10, NCKIPSD, ACTN4

Column: Table_6.xlsx-EC-Gene
Caption: of chaperone proteins such as heat shock protein HSP 90-alpha ( Figure 2D and **Supplementary Table S6**)  Summary of the acetylome analysis  Click here for additional data file
Genes (95): CAMK1D, NDUFS8, NDUFB10, TKT, ATP6V0A1, STXBP5, MTHFD1, TPPP3, GLUD1, VIM, CKB, PGK1, HACD3, GPI, SLC30A9, PFKP, OXCT1, GFAP, NME1, PKM, NXPH4, HSP90AA1, MOBP, TUBB2A, SLC12A5, VAMP2, CKMT1A, HSPA12A, ANKRD36, GOT2, DNM1, H4C1, RPS3, PSMC6, PAFAH1B1, TUBAL3, ATP1A3, EPN1, LANCL2, NEFM, RAB5A, H3C1, ARHGDIA, GDI2, TUBB4B, ACTB, CUL1, MAP1A, UCHL1, RAB6A, ATP1B1, HNRNPK, PPP5C, PDHA1, PRKACB, HSPA8, LMNA, RHOA, DYNC1H1, DBN1, PTPRN, CAND1, MYOM1, CALM1, CC2D1A, ATP5F1A, PPFIA2, SEPTIN8, INA, CPNE6, CNP, ACOT7, EEF1D, EIF4B, HDGFL2, SPTBN1, SIRPB1, YWHAQ, FSCN1, NEFL, PYGM, DLST, SRF, TRAP1, POLB, AK4, DLAT, MYH10, CLDN11, COPA, TUBA3C, SNAP91, ADD3, POR, STX1B

Column: Table_6.xlsx-PRC-Gene
Caption: of chaperone proteins such as heat shock protein HSP 90-alpha ( Figure 2D and **Supplementary Table S6**)  Summary of the acetylome analysis  Click here for additional data file
Genes (140): MTHFD1, ARRB1, SLC12A5, NARS1, ARPC2, MFN2, NDUFB4, MYH9, RTRAF, YWHAE, USP24, DNM1, ARHGDIA, MAP3K4, NRAS, DCTN1, PRKCE, CNTNAP1, GOT2, DPM1, TMPO, PGRMC1, CLTC, STX12, ACLY, ECHS1, KRT1, PDHA1, C2, SGTA, CALM1, OTUB1, PGK1, HSP90AA1, RPS10, GSPT1, PIP4K2C, NMRAL1, FKBP8, RPL10, COA3, SNAP91, CC2D1A, PFKFB2, HDGFL2, INA, RAB6A, PTGES2, SEPTIN8, EPB41L1, AK4, ATP6V0D1, PDXP, ASTN1, C3, SVIP, HERC4, DDX17, H3C1, RPL34, PYGM, SRF, B2M, STX1B, PDCD6IP, RPS6, NCKAP1, CAMK2A, KIF5C, GDA, EARS2, NDUFA9, UBE2L3, LMBRD2, SDHB, PCDH7, DNAH10, UQCRB, SYNE1, ACTB, ALDH4A1, NUDT17, GPAA1, LRPAP1, PYGB, STX1A, CNTN1, DCLK2, ATP2B2, ACO2, ANK2, UCHL1, DTD1, AARS1, CCT2, PPP5C, COPB1, GLUD1, SRGAP3, SLC4A4, BAMBI, SPTBN1, TACC1, CROCC, RPL9, CCS, SIRPA, MYO18A, SIRPB1, MAPT, MACROH2A1, SEC23A, LYSMD1, NECAB1, OXSR1, MYH10, ATAD3B, CAMK2B, CNDP2, ATP1A3, GNB2, CKB, CORO1A, TUBB2A, ASAH1, TSNAX, KIF3B, SPTAN1, VIM, PRKRA, HNRNPH1, GNB1, H4C1, DLAT, MOBP, TPPP3, NCAM2, DYNC1H1, SLC2A1, CPNE8
